Source: Rummagene, which extracts columns of genes from supplementary tables. Genes are given as human symbols even where the study used another organism, and not in the table's order.

Genes (10): BPIFA1, GAPDH, GATA3, IL17RB, IL1RAP, NFKB1, P2RX7, PTGER2, TBX21, TREM2
Column: 12917_2021_Article_3040.nxml--Gene_symbol
Caption: qRT-PCR was performed to determine the relative expression of 10 DEGs (TBX21, NFKB1, GATA**3**)  Details of the RT-qPCR assays used to validate the RNA-Seq resultsIL17RBIL1RAPP2RX7TREM2SBD2PTGER2BPIFA1GATA3NFKB1TBX21GAPDH

Paper: PMC8511284
